Source: Rummagene, which extracts columns of genes from supplementary tables. Genes are given as human symbols even where the study used another organism, and not in the table's order.

Genes (18): ADARB1 CASP3 CLDN19 CLDN4 COL4A6 GAPDH HIF1A MITF MSH2 OTX2 PAX6 RAX RPE65 SERPINF1 SIX6 TJP1 TNC VSX2
Column: fncel-13-00361.nxml--Primers
Caption: samples were incubated with DAPI for nuclear staining. The antibodies used are shown in **Table 2**  List of antibodiesOCT4SSEA4TRA-160SOX2AFPSMANestinRAXN-cadherinCDH2CHX10PAX6aPKCKi67RPE65TYRMITFZO-1Laminin

Genes (12): AFP CDH2 MITF PAX6 POU5F1 RAX RPE65 SMN1 SOX2 TJP1 TYR VSX2
Column: fncel-13-00361.nxml--Antigen

Paper: PMC6709881
